Source: Rummagene, which extracts columns of genes from supplementary tables. Genes are given as human symbols even where the study used another organism, and not in the table's order.

Genes (16): CENPV, COL27A1, ETS2, IRX4, LPCAT3, MCCC1, MYL6B, MYLK, NECAB3, NFYC, NUDT12, PLCL2, RAB40B, SCAPER, SOX5, STK10
Column: JCSM-13-240.nxml--Gene
Caption: Of the 77 samples analysed by EPIC DNA methylation arrays, **3**  Correlation between DNA methylation and RNA expression (false discovery rate < 0.2)SCAPERLPCAT3NECAB3IRX4MYLKMCCC1NUDT12STK10COL27A1SOX5PLCL2RAB40BCENPVNFYCETS2HLA‐DMBMYL6B

Paper: PMC8818655
